Gene lists read by software from the paper's tables and supplementary files (Rummagene). Names were converted to human gene symbols, whatever the organism studied; row order is not kept.

Genes (198): NOS3, DUSP22, RP1, NME4, TPPP3, BCL2A1, CES3, CPN2, FRAT1, ZNF442, OR56B4, FAM156A, ADARB2, HSPA1L, FGGY, PNMA3, PDZK1IP1, GJB6, ICAM5, H2AC17, UBAP1L, HOMER2, SPATA18, OTOGL, NMNAT3, CFAP70, PCBD1, CCL20, ARMC10, LBX1, ZKSCAN7, MIXL1, C8orf34, ENO4, TNFRSF25, OAF, MNX1, MAGEA4, IL22RA1, TAGAP, USH1G, FADS6, ABHD14A-ACY1, ATP2C2, ALOX5AP, TRIM45, GPR141, ZNF577, CLK1, RPL39, VNN1, VWDE, HLA-DMA, VNN2, H1-3, PCSK4, CPNE4, CCDC110, ASCL5, CERS3, ZNF138, SCN2A, ITGAX, MAGEC2, CDK5R2, PATL2, PILRB, AP3B2, ELOVL3, FABP6, KRT7, H2AC6, HOXB4, OLFM2, THBS4, MAPK15, SLC43A1, CC2D2B, SULT1A1, CBLN4, EML2, GARIN5A, ICAM2, BANK1, HOPX, C6orf163, HIF3A, ADAM32, HSD17B2, ADRB1, DACT3, EOMES, LDHD, EPOR, GOLGA8A, DAW1, CFAP251, VSTM5, SIRPB2, ZNF775, CD74, NME8, APOB, FOSB, CAMK2A, POU6F1, TSBP1, CRYAB, ODAD1, GABRR2, EGF, PCDHGC5, FGF18, SPATA25, MME, GAR1, TMC4, ANKRD29, IL21R, KLHDC9, HAS3, SKAP1, TMEM61, HLA-DQB2, GPM6B, ANO3, NDNF, HLA-DRA, ZNF606, KCTD13, SHANK1, SLC35E2B, ALDH4A1, RSKR, CYP24A1, POPDC2, KLHL6, IL36G, GP5, RUMY2, GABBR1, ANK2, SOWAHA, RGS3, RGMA, GSDMB, LENG8, BTBD18, H2BC17, MESP1, ARPC4-TTLL3, TIGD1, DLGAP3, CFAP73, LEFTY1, HS6ST3, DMD, KCNJ10, EDNRA, CA3, LBP, SCUBE2, KRT31, BEX1, UBE2L6, AGAP6, CBARP, PLEKHB1, RGS9, ZNF385B, IL33R, HLA-DMB, CACNA1I, ADAMTS20, C2, LRRC75B, ZBED8, RILP, ART1, HLA-DRB1, KCNT2, SMIM2, EIF4A1, TNFRSF6B, C19orf73, EIF4A2, STK33, NAT14, LRRC23, NUAK2, H2BC26, HDGFL1, RGS14, ZNF746, RPL3L, NR1H4, CIMIP6, H2AC25
Column: 41598_2017_19010_MOESM6_ESM.xlsx-Coding-Unnamed_40
Caption: the DEGs for both p-values and q-values into protein coding genes (PCG) (Supplementary Tables **4A**)  Supplementary table 4A

Genes (406): TRIM29, MBOAT1, DHX33, RFX7, NOB1, PPL, HOMER1, BRI3BP, KEAP1, UNC5B, SACK1B, HASPIN, PDPN, BICDL1, JMJD4, CC2D1A, SLC38A1, NUCLEOLIN, HIBCH, TCP1, RDH10, CBX8, PRDM5, DCTN4, TLCD3A, ABLIM1, PHB1, ABT1, MTSS2, ZNF266, FBXO9, NOP14, CNTF, CLTB, PCSK9, FGD3, TRIM16, FDXACB1, ADGRL1, MRPS18C, BCR, UTP4, METTL16, LRRC7, EEF1E1, ALPP, TENT5B, MRPS2, GEMIN5, DUS3L, RBBP4, CXADR, DENND1A, TRAFD1, SLC25A33, SOWAHC, FAM13A, GAR1, TDG, KDM2B, ZHX2, ZMAT3, EIF3J, RAB17, ZNF561, SAMM50, PLCXD3, SLC6A6, MCOLN1, FTSJ3, NFIX, MVK, TNFSF9, PRADC1, YJU2, GATAD2A, SERBP1, GRHL2, HARS1, E2F2, ASF1A, THOC3, MYBBP1A, MTUS2, SLC1A3, EEF1A1, EPM2A, SUCLA2, DDX28, BAIAP2, ZNF286A, GJA5, ZNF502, RSL1D1, MYH14, KIAA1671, FOXO3, APC, KLF4, PIK3R3, RNF126, SPRN, BOP1, CXXC5, FAF2, CPPED1, PER1, ARK2C, RBBP9, PELP1, ELAC2, HSPA4, LARP1, ABCA12, ADGRE2, FAIM2, GJB5, SNX18, PITPNC1, NHSL3, HNRNPA0, CAST, KCTD1, REXO1, MAGI1, EPS15L1, KDM1A, REV3L, BAG1, ACLY, CHAF1A, AP1B1, CRYGC, TET2, MTREX, IMPA2, FECH, SAR1B, SLIT2, RRM2, SLITRK6, TRIB2, SAPCD2, OVGP1, RBM34, MIEF1, COPS3, CLIP1, TMEM209, TENM4, TXNL4B, CCNG1, USP43, CDC40, CRYBG2, ATP8B1, ZNF426, LPIN1, ZNF562, NOP56, VGLL1, RAN, PKP2, RAB11FIP4, SLC22A5, FASN, GMNN, MSH3, EMP1, JADE2, CASZ1, FARS2, ATIC, KDM4B, SGMS2, DSC2, BAK1, MISP, KLK5, RABL6, PLD6, RPUSD1, GPATCH4, ALDH5A1, CMBL, SLC25A3, HS6ST1, AOPEP, VDR, AKR1B15, CDH4, GEMIN4, URB1, ERRFI1, TOMM20, RNF39, VEGFA, WIZ, ANKRD16, NOP2, WDR36, TSPAN18, HMGCR, METAP2, PPAN, ZNF618, AK4, PSD4, WARS2, B3GNT5, IK, SFXN1, ANKHD1, LETM1, HENMT1, PALB2, PABPC4L, PLXDC2, GLMN, KHSRP, ETF1, MSI2, UBE2G1, SERPINB5, CDC42EP1, CHAC2, TIMM22, TNFRSF10A, SPP1, NOC4L, CD109, ANKRD50, OSBPL10, YTHDC2, TAF8, RPL6, ARMC6, ESRP2, LIPH, MAP7, RSAD2, RIPOR2, DHX29, GPATCH3, APOBEC3C, PEG10, SPHK1, PLEKHA6, CHD3, RTN4R, KCTD3, MARS2, DUSP10, CAVIN2, TRMT10C, RPS27A, MAK16, BCL2L11, CCDC86, RNF138, SCNN1A, CBX2, TRERF1, AIMP2, SMIM15, SHROOM3, OCLN, ZNF317, ADRA1B, PABPC3, ASPSCR1, PLS1, GPS2, CDC42SE2, CIRBP, MAD2L1BP, INTS5, POP1, NOXO1, SCFD2, YRDC, NIPAL2, MFSD6, EVPL, RRP1B, NF2, RILPL2, EPN3, PIK3R1, CDS1, AFAP1L1, MTUS1, SMARCA4, MED26, INTS9, ZSCAN16, LRPPRC, HSPA9, CAB39L, STRAP, UTP15, RRP36, OVOL2, PGAM5, PHYHIPL, RAB11FIP1, GAS2L1, MARCO, SMN2, ATP13A1, TOM1L2, SULF2, NMU, DOT1L, CCDC138, TFCP2L1, PRELID2, NR1D1, NEBL, PCYT2, MPDU1, ZBTB7C, ANGPTL4, ZNRF3, SRFBP1, OVOL1, ZNF777, SESN1, RNF144B, UTP23, NHERF1, ACSL1, PSORS1C1, SPRY4, NUDT9, SHMT1, DSP, ADCY9, CCDC137, SFRP1, TSR1, AMD1, ABCE1, UST, C6orf132, SDR16C5, NLRC5, SMIM3, ADAMTS9, RAPGEF6, FAM53C, EIF4B, RFX2, PAK1IP1, MRPL54, RIOK1, ILF3, SLC19A1, LNX1, EIF3L, WDR4, ZHX1, CEBPA, STAC, TEX2, PRPF8, CALB1, PITPNM3, CHERP, CAD, SLC38A9, RNF139, ECHDC1, IMP3, AP1S3, PXDN, TDRP, TET3, BCAT1, ANKRD2, SLC28A3, MCC, ITPRIP, SH3TC2, SRSF7, EPGN, RRP12, BMP2, CASKIN2, NFIC, RARS1, ZNF318, SCEL, LYNX1, DLK2, SSRP1, SH2D3A, KPNA2, CACNG4, GJB3, NHSL1, ARRB1, SLC26A2, MFN2, PHAX, ZBTB24
Column: 41598_2017_19010_MOESM6_ESM.xlsx-Coding-Unnamed_42
Caption: the DEGs for both p-values and q-values into protein coding genes (PCG) (Supplementary Tables **4A**)  Supplementary table 4A

Genes (187): ARHGEF10L, CYSTM1, SELENOM, SLC2A3, C1QTNF1, CTSB, KCNJ12, IGFBP3, PCSK1N, ADGRL3, PLAU, DCHS1, HOXB8, TNNT1, FBLN7, CXCL11, HLA-B, CCN6, PLTP, SERPINE1, ACP5, FNDC4, CR2, ALOX5, VWA5A, ADAM23, GBA3, BEX3, ENPP1, APOE, SCG5, PLPPR3, GASK1A, KRABD1, G0S2, CYP11A1, F8A1, PIGZ, NALF2, BRSK1, DKK3, ARHGAP22, ADGRF1, DLG4, RIMS3, HOXB9, FCHO1, DEPP1, RIMS2, AS3MT, CFAP53, CLXN, BATF2, IFI44L, QPCT, NPR2, ANO5, ERFE, LCN2, PAPPA2, CSF3, ISG15, SCUBE3, TNFSF12, ARMCX2, FGF13, PCDHA11, TPTE, SRPX, SMO, KRT34, TMEM255B, RFX8, MYRF, SIGLEC1, IGFBP4, HNF4G, PGCKA1, NSUN7, TSPOAP1, SEZ6L2, IL1A, MMP7, C3orf18, PTPRH, TRABD2A, KIF21B, HEPHL1, RIPPLY2, SOCS1, H1-0, ARHGEF25, COL8A2, MSLN, IFI6, ASXL3, IL13RA2, H1-2, PON3, FES, SELENOW, CHRDL1, LAMP3, SAMSN1, PAPPA, IL24, FCRLA, MDK, C1orf115, SPACA9, TYMP, P3H3, POF1B, IFITM3, CDHR1, ERICH2, SRGN, SPOCD1, COL3A1, C1QL1, APBB1, ASGR1, TFAP2E, CYP2S1, KIRREL3, THNSL2, SPARC, GPR85, ANKRD6, SHROOM4, MAP3K12, TMPRSS15, SOBP, SALL4, IGSF11, NDRG4, CTSF, CCIN, EGFL7, PLEKHG4B, CDC42EP5, MAGI2, MYOM3, CXCL3, PEAR1, SLC13A3, TLCD5, IL4I1, LCP1, SYNPO, OSCAR, DNAH6, APLN, DLL1, LTBP4, PPP2R2C, PGGHG, SHF, GAREM2, CAMK1, FEZ1, AIFM3, ZNF711, SNCAIP, PCDHB6, RAMP2, CD72, TMEM74B, FCGRT, IFITM1, CD40, WNT3A, LYPD6, TCIM, P2RY1, L3MBTL1, DENND6B, EPHA8, RFLNA, MELTF, CDK15, CYS1, TRPM4, LHX6, IL1B, CACNA1S, CAPN12
Column: 41598_2017_19010_MOESM6_ESM.xlsx-Coding-Unnamed_44
Caption: the DEGs for both p-values and q-values into protein coding genes (PCG) (Supplementary Tables **4A**)  Supplementary table 4A

Genes (160): NAA11, PTP4A3, HSPG2, SCARA5, CA9, ZNF763, ZFP90, EMB, SLC10A6, IGIP, CEBPD, YJU2B, PIF1, EFCAB12, MEX3A, NSMCE1, SDHAF4, TPK1, SAA1, GDF15, IL20, LARGE2, ACTN2, TRDN, MRM1, TMEM42, SLPI, MORN4, HAGHL, RASL11B, PPM1J, MCTP1, P2RX5, SAT1, ING4, GAA, WNT10B, RSRP1, ACAP1, CXCL9, ABCG1, C1QL4, DMBT1, CTXN1, SP8, WNT2B, ZP3, GRHL3, ADAT2, SPRR2A, MXD3, IL16, FRAT2, ANGPT4, ENTPD3, KRT6B, MACROD1, CHCHD10, ZNF750, IL12A, PCYOX1L, RAB3A, ESPN, S100A7, TMCO6, ARHGAP24, BCL7A, DNAL4, MESP2, ANO4, KRT17, ZNF783, RAB6B, CRYL1, KYAT1, BBC3, PABPC1L, SLC27A5, MRNIP, SEC31B, GPRC5C, BTG2, MYCL, PI3, HTRA1, PROCR, PODXL2, SOX11, PET100, ITPRIPL1, PARVB, CDPF1, KREMEN2, PGLYRP4, ACSS3, TRPV1, NIPAL4, H2AC13, ASIC1, RGL4, IRF6, SCD5, CBY2, SLC25A42, RGS16, ZNF844, HBE1, ARRDC4, CSTA, ID3, SAA4, MGAM, S100A9, RCBTB2, ISL2, PPP1R1B, TERT, STMN3, PRCD, HSD17B8, ASNS, OSBP2, C15orf62, PAIP2B, SLC2A12, S100A12, ESRRG, PGAP4, SPANXB1, PRSS12, PDE4B, PPP1R27, HES2, IL1RN, COLEC11, S100A8, TXNIP, HES4, KCNG1, SERPINB7, HES7, FBN2, RGS2, GRB7, DCAKD, IL12RB2, B4GALNT4, SEMA4G, KRT86, TXNRD3, ANKLE1, NPAS2, CXCL10, CADM4, MMP11, SAA2, SP6, DNPH1, SOX2, SLC16A14
Column: 41598_2017_19010_MOESM6_ESM.xlsx-Coding-Unnamed_46
Caption: the DEGs for both p-values and q-values into protein coding genes (PCG) (Supplementary Tables **4A**)  Supplementary table 4A

Genes (1228): KCNH1, CUL4B, HOXA11, WIPF2, RTL8B, RAB5IF, CRPPA, SLC24A3, FGFR1, ZNF841, RAB18, PRPF31, CPT1A, HOXA10, IFT70A, TOR1AIP2, RLF, MARCHF7, PLEKHA7, TSC22D4, ANOS1, CDC6, PTGER4, MAG, DNTTIP1, USF3, SPMIP4, DDX3X, ZFP30, SLC1A1, FRMD5, NSDHL, KANK2, USP1, HS3ST1, PPFIA4, SYNM, MICALL1, TBK1, KBTBD2, GBA1, TSPAN2, CLEC16A, CXCL12, RESF1, AP5B1, SHOC2, PLPP4, SLC29A3, TIMP4, OLR1, ZNF880, PDGFB, MACF1, KRT80, DCLK2, SON, SMC1A, SOAT1, EPB41L1, SPRING1, PBRM1, CDC73, PIEZO1, L1CAM, ELN, ZBTB38, FRMD8, FOSL1, MKRN2OS, ZNF267, ZNF324, LLPH, WWC2, RIMBP3C, DOK7, TRIP12, FADS2, YKT6, ZNF687, AP1G1, AXL, RRM2, DIAPH3, KCTD10, ZNF557, PAK6, KDELR2, SDC2, SLC52A3, NRIP1, SLC13A5, EEF1A2, SMAP2, DUSP9, ZNF488, DNAJA1, LUZP1, ARHGAP11A, LHX1, EFHD1, TMEM39B, PDGFRB, BNIP2, ANKRD13C, NXPE3, RBM47, ZMIZ2, ZNF784, ADAMTS7, NIPAL1, LGALS8, CHST2, MAGEC1, ZNF275, GLRX2, GYPC, JAK1, AIFM2, PPP2R3A, ACTR3, CHFR, S1PR1, STK11IP, TNRC18, PRR14L, TGM2, ANKRD28, CSPG4, TMEM178B, LRP12, VEZF1, KAT2B, POFUT4, ARHGDIB, CEP135, WTAP, CCDC157, AMOTL2, IRAK1, LIG1, ATL3, BCL10, GFPT1, CALHM5, RIT1, PDP1, UTP14A, AMZ1, NTF3, FSIP1, RBM14, SETD1B, RASSF7, ADAMTSL1, RNF112, SPTA1, UBASH3B, ZNF207, ASXL2, ZNF480, EGR2, PCDHB11, GDNF, SLFN11, CPA4, HERC6, GJC2, ABL2, CAND1, SRSF1, NLRP10, ETV3, PDZD8, SIPA1L2, NEO1, GBE1, SDK2, ZNF304, MARCKS, TAB2, CPZ, HCAR3, MAP3K2, CDC42BPA, STING1, CABLES1, RC3H1, SMC5, PCBP1, BEND6, MAL, GFPT2, WWP1, BMI1, UCHL3, CLDN9, ERCC6L2, HTATSF1, NANOS1, CDH2, AMIGO3, ELF4, ZNF827, HEG1, MEDAG, RB1, ASAP1, ZNF747, SH3BP4, PRDM2, SLC25A18, NME7, CASK, ADAMTS16, NOL9, CACNG8, UBA6, E2F8, FAM111A, HIVEP3, ARHGEF12, HNRNPUL1, MAPRE1, TLE4, TLR3, RAD54L2, MED22, STT3A, VXN, KMT2E, CD163L1, PARP4, KPNB1, MYLK, LNPK, KSR1, MUC3A, STS, MASTL, CHIC2, ZNF326, GABPB2, RPA4, CYTH1, RIOK3, EIF4G2, KLHL4, GYS1, LAPTM5, TAB3, PSMD11, NCOR2, IGF2, TRRAP, SERTAD1, QRICH1, EDAR, FAM111B, IRAK3, PCDHB5, PKNOX2, ZNF114, FHL2, PPP6R3, SYNJ1, YWHAB, KBTBD8, STK17A, ARHGAP45, TENT5A, TNNC2, COL1A1, TACC1, PARVA, KIF5C, TCF19, ACTB, RIPOR1, ZNF470, PSMD1, FAABTP, PTHLH, NFRKB, DNAJC3, TAPBPL, B3GALNT1, ARHGAP31, SIPA1L3, ROR1, EFCAB14, RHPN2, IL7R, PITRM1, ZDHHC5, MLKL, ZNF776, SMC3, CDA, ZNF865, CRY1, RAPGEF2, SNIP1, GNAO1, CNTN5, SGPP2, TRIM62, VIRMA, TNFRSF19, BNIP3L, ALPK2, BCAR1, MATN2, C10orf90, SEC31A, JAM3, COTL1, SNAI2, RPS6KA2, INPP1, DDAH1, ITGAV, PLEKHM1, PLEKHO2, MVP, ZNF155, KIAA0513, ADRA1D, PHRF1, STARD13, MGMT, ERP27, PROB1, ADGRG1, G3BP2, ROBO4, GALNT1, CCP110, AAK1, AMIGO2, CDC27, IL2RG, WASHC4, FUS, GALNT7, SLC30A7, EGR3, RHOG, F5, MAOA, FLNA, ZNF227, RASAL2, MITF, ZNF765, SUPT5H, OSBPL9, ACTN4, SPPL2A, SLC12A8, MARCHF8, BCAM, ZNF367, ELOVL5, NKX3-1, PPM1H, ZKSCAN2, RNF38, NRM, MSH2, AR, GPRC5A, ACTR8, CIC, ZNF845, MFHAS1, BBX, MYO5A, PHF3, NPAT, TRAM2, CYTH2, ZNFX1, MCM6, SVIL, MECOM, B3GLCT, PICALM, RSBN1L, EBF3, MSC, BMAL2, RFLNB, CUL2, CASP2, MSRA, ADAM12, MYOF, RNF168, ZNF521, STK40, DOCK3, CCND1, HCFC1, TPM3, PTP4A2, ZNF365, NOTUM, CARD6, MCM10, SPTY2D1, AMTN, NYAP2, OTUD7B, TRAK2, KIDINS220, TP53BP2, CAVIN1, ZNF350, IL6ST, EPB41L3, FBN1, NT5C2, ZNF79, NAT1, SORT1, VPS35L, BMP2K, ENC1, SPIN4, KCNJ15, SLC60A2, GRIP1, EDIL3, ITPR2, BACE1, MYH15, CASP7, ADAMTS1, EFNB2, PDGFC, FBXO11, NR2F2, SPOCK1, SLC25A20, SLC36A4, PPP3R1, CIART, CCDC97, GLIS2, VPS18, EFR3B, MAPK7, LANCL2, WNT9A, DAGLA, SC5D, TLE3, ZNF12, PIK3C2A, SCAF4, TOPBP1, SP2, AHRR, PRR11, GRB10, PANX1, ANK1, PIWIL2, TSC2, SAMD12, NSF, TGFBR2, MSRB1, ATP1B1, PTPRR, SRGAP2, EVI5, SLC35G1, PSMD2, TBL1X, THRB, CLPTM1, BCL3, ABCC9, KRAS, CNRIP1, RIPK1, TMF1, TMTC1, TOPORS, ATP2A2, CLTC, CYP4V2, TRMT2B, ZDHHC20, DUOX2, FMN1, PARD6B, TMPO, PLCD3, LPCAT2, LANCL3, DDIT4L, NRG1, ATF5, SHISA2, TIMP3, KHDRBS1, KAT6B, ACOT11, TNRC6B, PTPN12, CENPI, HUWE1, WDR62, PTPN23, KAZN, ZYG11B, DIS3, ARMCX5, TP53I11, FZD7, STK35, NCF2, LOXL2, SLC25A24, ZNF112, ZNF385D, ANKFN1, CHPF2, DONSON, WNK1, TNFRSF9, MDGA1, EPHB6, CCNI, SKIDA1, SCAF8, BMPR1B, RIF1, ENTPD7, ARID5B, MAP10, EIF3F, ZNF703, ZNF92, PCDH9, PTPRB, ANXA8L1, MINAR1, PLPP3, ZNF45, CDC42EP3, PRLR, MPDZ, PPARG, PTPRS, RBMX, TRIM28, TMEM67, ATAD2, CORO1C, PCDH17, GABPA, MAD1L1, TTC3, STC1, ZFP91, TP53INP2, SFMBT1, KIF24, SCN8A, RRM1, FARP1, STX2, FGFR1OP2, EHD1, AFAP1L2, ATG2A, TIPARP, ZFX, FZD1, MED15, NOG, GBF1, PDS5B, HMGCS1, NUP98, PDLIM5, SERPINB8, DDX60L, KIF23, INHBB, SCAMP2, TRDMT1, MSH6, LPCAT3, MMS22L, TXNDC9, SEMA3C, TGOLN2, N4BP2, PDZRN3, RUNX1, SLC25A30, NASP, ASXL1, CTNNB1, RNF182, ARHGAP12, VCP, FHIP2A, PGBD2, RARB, PRAG1, GNAL, RASSF4, STK32B, ALDOA, KEL, PLEKHG2, CSRNP1, TMEM263, PSTPIP1, SLC9A6, CYB561D2, UTP14C, NRP1, RAB19, TMEM217, MED13L, FBXL3, TAF13, MON2, BZW1, RARA, FIZ1, VILL, MAML2, TMPRSS2, SDE2, SLC30A4, NEK7, EPS15, ARHGEF35, AGFG2, SP4, IKBKE, EHBP1L1, TRPM7, RC3H2, DNMBP, CPEB4, MAN1A2, TGFBR1, RP2, EPB41L4A, TOR1AIP1, GULP1, NEDD4, MET, PIP5K1A, CMKLR1, FAM222A, ATP2B1, PFKFB3, NPEPPS, STRIP2, MXRA5, C8orf58, ZFAND5, CNNM2, ERBIN, EIF5A2, OPA3, ARHGAP21, PRPF3, KRT18, DLC1, BMPER, CARD11, RAB11FIP2, EPC2, SIN3A, PINK1, PMEPA1, SLC35F6, SF3B1, CHST11, AVPR1A, TMTC3, TSPAN14, SUCO, WSB2, CD22, UACA, ZNF484, QTMAN, P3H2, TXNRD1, PRR15, GPR3, DPYSL3, NEDD9, ZNF268, RBM12, WDR7, ANLN, HSPH1, APOOL, CYP20A1, SAP130, ELK3, TRAPPC10, BHLHE41, RGL1, ARHGAP35, CC2D1B, SPON2, ZNF180, SMARCC2, ESYT1, SCYL2, DPY19L1, VSIG10, LCOR, ARHGAP42, ADAMTSL5, MYO1C, FERMT1, HIPK3, KDM8, PI4KA, SORBS1, ZNF629, SEMA3D, CRTAC1, RBM45, HBEGF, HERC5, FN1, ZMIZ1, STRN, FRS2, ZYX, ARHGEF17, AP5Z1, TMEM119, NMT2, KIF5B, REEP3, TCF4, CCSER2, LGR5, VCPIP1, BICC1, SETX, HPSE, ADAMTS5, FAM174B, VANGL1, PGM1, GTF3C6, DCLK1, ZWINT, ATP6V1H, GNE, SEC14L1, XYLT1, ZNF586, PDGFA, BRPF3, STAM2, GALNT4, KANK4, C19orf47, WAPL, ABCG2, BEX5, HAUS2, ING2, NRAS, MACO1, CMKLR2, NCOA1, DSEL, PRR12, RGS4, KIAA1586, TMEM52B, GALNT6, PIK3AP1, COQ10B, CLDN1, RNF216, CYB5B, TMEM248, ANO6, CENPN, NCKAP5L, TAPBP, UFD1, LIMS2, TMEM131, COPA, PSMC2, ABTB2, KPNA4, SPRED1, RNF6, PLS3, ESCO2, GPR146, METTL25, SUV39H1, PHLPP2, PCDH7, KLF10, LIG4, DNAAF19, LRRC61, INPP5F, TNIK, SIX2, CCDC69, ZNF574, SRGAP1, NOS1AP, SLC41A2, IL17RA, LIN7C, NEXN, ACSL5, AFAP1, SENP1, ARCN1, FIGNL1, KLHL15, TAF9B, CRISPLD1, TBC1D13, FZD8, PALM2AKAP2, SNX8, TRIM2, PRSS35, CLCN4, SPTBN1, HELLS, ARHGEF3, FAM20C, SH3RF1, STAM, SLC16A7, FOXI1, USP42, FSTL5, CHML, ARF4, PDZD2, UNC13A, JMJD1C, BIN1, GNL3L, CACNG7, RNF113B, FAM171A1, IL1R2, NACC2, SMAD7, RRBP1, PPP2R2B, TIAM1, MUC7, PODXL, ANKRD34B, SUZ12, XAF1, ZCCHC24, IGF2BP1, ADAMTS12, UBL3, MARCHF4, RUNX2, FMR1, MAVS, SLC39A14, LASP1, CWF19L2, QKI, ACBD3, SDC4, ITGB7, KLF11, PSMC4, PRKAG2, BLTP3B, RAPGEF1, BACH1, RNF11, TENM3, TRPC4, TFPI, ATRX, MAP4K4, PCNX3, DCUN1D3, TRIM58, BRIP1, ZNF804A, BLZF1, MAOB, FAM13B, NOCT, TIAM2, STK10, RELL1, SUSD1, CDH11, IGF1R, CHN1, TJP1, WBP1L, AKR1B1, TLR4, SRCAP, SLC2A6, CADM1, ARHGAP27, CHSY1, PLEC, LAMA1, INPP4B, KITLG, NUAK1, NPLOC4, BRPF1, LPXN, FLNB, HNRNPU, FBXO28, ATP7A, TLN2, CYB5R4, KDM6A, FOXF1, SYN3, EPHA3, SRSF6, XIAP, FOXK1, NKRF, FKRP, ZNF614, UCHL1, TMEM204, PRRG1, EP300, MMP16, MIER1, ZNF850, KDM3A, CHRAC1, PGK1, ALG13, RHOBTB3, SOCS5, GOLGA3, TMC5, TFAP2C, CCDC85B, IQGAP1, FOXL2, BNIP3, ITSN1, ARL4C, TUFT1, IGFBP6, TPP2, NCOA2, PTPRD, BRCA1, APEX2, TCF7L2, DNAAF8, MSMO1, TLK1, NPFFR2, ZFP82, GJC1, FAAH, MOB4, DYRK1A, PTGER3, GATA3, MOSPD1, SRSF2, PTPRE, WWOX, ADAM10, INKA2, SHB, RAB3B, MYO5B, COPG1, MRTFA, CCNYL1, ARMC5, LEMD3, EHD4, PGBD5, SYDE1, AMPH, SP3, NTRK2, GOLIM4, GINS4, ZNF568, ZNF592, CENPB, USP8, NCAPD3, PDK1, ARHGAP29, CAMK4, ZNF549, OXTR, POU3F2, NRP2, PALLD, LPIN2, SLC35C1, HSD11B1, CBFA2T3, SPIN1, ZC3H4, PIGM, RO60, TM9SF3, SAMD3, ZNF469, EGR4, NETO2, CBLL1, FUBP3, SLC61A1, ABCC3, MCM5, C10orf67, CDK17, KDM2A, ZNF407, ANXA8, RBM3, DHX9, SLC16A2, CDH8, INIP, TNS3, RASSF8, NXT2, ZNF737, SEC16A, SEMA5A, UBQLN2, STK4, ZNF140, RNF2, GCLM, UNC13D, BAMBI, IL23A, TSC22D2, IFIT3, UGDH, GPRC5B, BDNF, SWAP70, G6PD, CCR7, TMEM127, TRIO, HERC3, EGLN1, RAB21, OSBPL8, CCN2, IQCK, CALHM3, MYZAP, ETV6, VEGFC, APOL6, DNAJC16, CTTN, AFF3, ANKMY2, PLCG2, CANT1, MTHFR, MDFIC, TMEM200A, IPO7, KRT19, MB21D2, PGM3, ABHD2, UPK2, MED25, LOXL4, MSTO1, ZNF26, OTUD1, SGPL1, SF3B4, CA13, ROR2, PRMT2IP, TASOR, P2RY2, ACTRT3, ANKRD1, MPHOSPH9, PROSER3, FBXL7, CDK13, ZNF628, RTKN2, PLAAT3, ZNF800, GPATCH1, GGCX, ARHGEF11, NNT, CTH, TFRC, CAPRIN1, CD38, NPTX1, BORCS7, FAM20B, RAP1A, ALG11, BAZ2B, IFNAR1, PIGB, RTL3, ROCK2, EPHA2, SLC22A4, ADAM19, PLCL2, ZFR, ADGRF3, SEC23IP, INAVA, NDN, BCL9L, RBL1, KCTD20, BMF, SLC44A1, SLC39A4, CRCP, KRT8, MEIS2, BPNT2, EPHB2, FOXRED2, STRBP, SYNJ2, ZNF417, SAR1A, URGCP, RAPH1, CCDC120, CLSPN, CST6, MYADM, BBS9, OPTN, MLEC, ARHGAP23, GGNBP2, MPP7, SAMD9, SACK1A, L3MBTL2, TMEM164, SMAD3, NEGR1, ADNP2, ATG12, DCLRE1C, MYORG, NEDD4L, SKIL, COL1A2, ANKLE2, DNAJB12, TMEM97, EMP2, HOXA7, MBNL1, PLAAT4, TCAF2, LIN54, LGR6, AACS, LIMS1, EXOC6B, AQR, MYH9, TRPA1, ETS1, NCEH1, SEC61G, RARG, DGCR8, LCMT2, SH2B3, BICRA, RELA, TRIM24, ERCC5, SELPLG, MFSD1
Column: 41598_2017_19010_MOESM6_ESM.xlsx-Coding-Unnamed_48
Caption: the DEGs for both p-values and q-values into protein coding genes (PCG) (Supplementary Tables **4A**)  Supplementary table 4A

Genes (13): CLEC1A, HSPB3, ACSM5, ARL9, HTR1B, SCG3, TCHHL1, DNAAF1, NOL4, ANKRD30B, SLC35F1, GIP, FAM47A
Column: 41598_2017_19010_MOESM6_ESM.xlsx-Coding-LN2_x_LN3
Caption: the DEGs for both p-values and q-values into protein coding genes (PCG) (Supplementary Tables **4A**)  Supplementary table 4A

Genes (25): R3HDML, NPY5R, CD3E, SIRPD, MSX2, CXCL17, TMEM130, RPE65, GJA4, ZFR2, MYCN, CDH7, SPRR2D, RAB19, LRRC19, BCL2A1, AZGP1, CCDC178, SPRR2A, TAAR1, KLK13, CYP4F12, PDCL2, FABP4, OR9A4
Column: 41598_2017_19010_MOESM6_ESM.xlsx-Coding-Unnamed_52
Caption: the DEGs for both p-values and q-values into protein coding genes (PCG) (Supplementary Tables **4A**)  Supplementary table 4A

Genes (280): MRPL23, RAD51, TADA3, OXSM, CAPG, CFB, MANF, PBX3, HLA-B, UFC1, TMEM109, MAPK3, RILPL1, XBP1, ZFAND3, FBLIM1, TDRD7, CCDC28A, CORO1B, DNAAF9, YIPF5, UBE2Q2, LGALS3BP, CDC34, MTMR11, OAZ2, CSNK2B, TOMM34, SND1, SLC35A4, QPCTL, RPL13A, CIMAP1B, NUBP1, SMARCB1, CCDC12, TXLNA, SH2B3, LAMTOR4, RBM14-RBM4, C7orf25, NFKB1, TRIR, GRB2, PIN1, TSC2, TMED2, CEP104, KCTD5, SLC67A1, ZNF606, BUD13, FLOT1, PFDN5, ATG9A, BFAR, ZNF133, PPIL3, CHMP5, CACTIN, ZNF74, ELOC, TNFRSF10B, COASY, RPP25L, ZDHHC23, NFS1, DNASE2, COX4I1, LRRC20, WFDC2, STX6, CHMP6, H2BC21, ATP6V0B, THEMIS2, GNB1L, ZNF581, BAP1, WNT3, ZNF266, DDAH2, ABHD14B, ELL3, COX14, TAF5, RAB4B, NAXD, CABLES1, KREMEN1, MRGBP, ENTREP3, TMEM140, TMED4, KIAA1958, SYMPK, HARS2, DIABLO, GRAMD4, ADGRA3, DAAM2, SLC25A28, ABCC1, R3HCC1, SNX7, EHMT2, CBX6, MMP15, TM4SF1, MAST2, ATF4, PILRB, KLC4, SLC11A2, FAM120AOS, GMPPA, KNOP1, SMYD3, GSTK1, PAFAH1B3, RALY, TRUB2, SAT2, CMTM8, SRPRB, WDR54, ZNF185, HDDC3, DCP1B, FGF11, TXNDC12, STING1, PSMA1, MOSPD2, MTCH1, ELOVL1, TPST2, SEMA4F, CIAO2B, ZFPL1, ZFP64, ECE2, SLC7A6OS, DYNLRB1, ZNF383, FEM1A, DUSP14, RMND5B, SENP3, ELOF1, FUT4, SLCO3A1, RGL2, KPNA7, DVL2, FAM53C, RUSF1, DEXI, ZNF3, ZNF263, ARL6IP5, VASP, NDUFV1, CDR2, PYGB, PANK2, AKAP1, TPRN, BLMH, IPO13, ZFYVE19, B4GALT5, PRDX3, UQCC6, TM7SF3, MRPS15, ABTB1, MOB3C, HSPA12A, BRK1, SERGEF, WHAMM, ANKZF1, MLLT1, ASCC2, CCDC107, SMIM26, TRPC4AP, CCNB2, SHPRH, SHPK, PIGG, LOXL4, DNAJC6, YTHDF1, XYLT2, ST3GAL3, TFG, FBXL20, ZNF689, TMEM256, PTPRM, ASB1, YWHAH, SCAMP2, RNF26, SHARPIN, SH3BP5L, SERPINH1, TMEM35B, COQ9, DPAGT1, DNM2, KANSL3, PPARD, STAT6, COLGALT1, ALOX15B, DKK3, DPH2, YIF1A, GTF3C2, SLC33A1, FURIN, GET1, PIK3C2B, SARAF, MKRN1, EDC4, MX2, DAP, COPE, DCTN6, STOML2, NTN4, GNB2, PKP4, MEX3C, TIMM17B, PTGFRN, NDUFB9, DLG5, GRWD1, PDE6D, DAPK3, PLPP6, GGPS1, PNMA8A, CDK16, ARAP1, ADPGK, EEF1G, BDH1, HOXB9, POC5, SLC25A19, ZNF398, SF3B5, ASL, CUEDC2, PRMT1, SIL1, ACY1, SRPRA, ROGDI, BTBD1, TMEM167B, PPP2R5B, PSMD9, PEX6, PIH1D1, SUPT5H, ANO8, SERPINB6, TMEM198, VBP1, CCDC124, R3HDM4, SHISA5, KDM5C
Column: 41598_2017_19010_MOESM6_ESM.xlsx-Coding-Unnamed_54
Caption: the DEGs for both p-values and q-values into protein coding genes (PCG) (Supplementary Tables **4A**)  Supplementary table 4A

Genes (1064): PWP2, FSAF1, TBC1D24, ITGB8, ELK3, AP4E1, AKR1B15, THAP1, CHP1, KEL, LRRFIP1, ZNF12, PHETA1, SLC38A1, OSBPL9, MCPH1, ATRX, LIG4, RAP1A, LRRC58, ETV6, ZNF398, MTOR, BICD1, BICD2, ACOX1, VIRMA, GNE, RO60, POLR2B, INPP5A, GCN1, CEP104, CNOT12, TRIM33, USP8, ARHGAP1, PTBP3, ZFP30, SLC67A2, ZBTB24, CNRIP1, MON2, EFR3B, RBM27, DHX36, AFAP1L1, LMTK2, FHL2, MAPRE2, MTMR10, ASXL2, CYP27C1, SLC20A1, MOB3A, LGR6, PHRF1, CEP135, IRAK1, CANT1, HSPA4, CNOT7, SOCS6, TXNDC9, KPNA4, MIMS1, DOCK3, ZNF557, ARF4, KIF2A, CDK14, SMG8, AEN, ATE1, NUP155, EIF4B, ACTL10, MTERF1, ANKRD26, SBDS, SEC16A, GNG5B, NUAK1, EBF3, APC, COTL1, EP400, TJP2, MYZAP, WWP1, PODXL, ZNF502, GEMIN4, SGPL1, SRRM1, STAU1, OSBPL11, CDH8, ZNF503, COQ10B, MNT, PRELID2, PCDHGC3, EIF4G2, BAIAP2, SLCO3A1, IGF2BP1, HCFC1, MARCO, KCTD5, VWA8, SCAF4, ZNF451, ATP2A2, ABRAXAS2, AZIN1, PLEKHA6, SLC35G1, SNRK, SC5D, NSDHL, KDM1A, USP7, ZNF568, ANK1, SRCAP, NDUFS1, INPP5B, CHERP, DLD, GNAI3, PGAM5, RFX2, FAIM2, ZNF296, EIF2S3, GOLGA4, FAM91A1, PKNOX2, NPFFR2, REEP3, CDC42SE2, ZNF675, STRAP, PICALM, SLC25A32, REPS1, CCDC174, TANC1, GABRG3, FBXW7, ZKSCAN2, ADNP, DAG1, SRGAP2, CSE1L, APBB2, UBE2J1, SEC24A, RESF1, CHAC2, STK4, CACNG8, ZNF880, AFG2A, ATG12, ZMAT3, SLAIN2, APOL2, ETV3, TRIM16, CLP1, SERBP1, KIF13B, MARS2, SLC25A33, OGDH, ALPI, ASB8, RDH10, EPB41L1, WWC1, SMC5, ZNF644, CDC25A, ANKRD16, EHBP1L1, GID8, TSC22D2, LGALS4, GABPA, NCOA2, INPP4B, TAF8, CCSER2, RP2, ZNF829, GAR1, UBQLN2, UBOX5, RAD54L2, GATAD2B, ZNF92, NKIRAS1, PJA2, LIN7C, TMPRSS2, LUZP1, APPL1, ZSCAN5B, UACA, SLC25A30, WAPL, SFMBT1, RC3H2, CHEK1, LTV1, GJC1, YME1L1, ZNF470, STS, MCM9, UNC13A, PIEZO1, ZNF426, KAT7, THUMPD1, HERC5, TRIM58, VDAC2, PARP4, LCLAT1, MBOAT1, DUSP10, KAT6A, INKA2, STAT3, VEGFA, NF2, LMO1, NIPBL, RBMS1, COG2, CELF1, SH2B3, CARMIL1, ARAP3, RUBCN, PIGA, CDCA2, PLPP3, TNIK, GIGYF2, TJP1, TASOR, NEBL, EPHB6, EPS15, PSME3, GYPC, MAL, USP32, ANO6, KRT8, DHX33, EGR2, FBXO11, CSNK2B, PLAGL2, PUM1, TSPYL1, AFAP1, NCOA6, CCDC6, NTRK2, ZSCAN16, MALT1, MTMR2, GSE1, BBX, BNIP2, CYB5B, PSORS1C1, LYNX1, SMIM15, ADAMTS5, EVI5, NCEH1, GOLGA3, HIPK3, NETO2, SMNDC1, GMEB1, PTPN1, SLC12A2, TRPV3, BBS9, ZNF266, CYRIA, KLF11, SPTA1, ACLY, PTGIS, ZC3H15, ARL5A, ENTPD7, GALNT7, INPP1, CEBPZ, ZNFX1, FAM171B, SERTAD1, CDC14A, STK40, DPYD, DDX60L, FBXO28, OSBPL8, GFPT1, POP1, NOXO1, SOCS5, DENND1A, CPEB4, NKRF, PRDM2, DNM2, AP3D1, ZNF549, SLC60A2, MMADHC, KIF3A, ZNF267, FLII, SLC71A1, ROR2, AVPR1A, TNPO3, LEMD3, CLPB, P3H2, HSD17B12, TOR1AIP2, PYGB, PABPC3, LBR, BMPER, YES1, OSGIN2, USP42, TRMT2B, ARMCX5, ELN, LGR4, XIAP, NR2F2, PTPN12, DYRK1A, NUP214, NKX3-1, USF3, BEND3, SYNJ1, FAM174B, TXLNA, AKAP13, SDE2, NAA15, ARHGAP32, RASSF7, RNF138, KLHL26, AHR, SRFBP1, SMARCAD1, SLC38A12, PSTPIP1, IKBKE, SLC25A44, DDB1, NAA35, GPATCH2, RHOBTB3, SLC51A, FN1, HERC6, RAB18, ZNF836, SUCLA2, SUPT5H, SORT1, EIF5A2, DDX17, ZNF530, SPPL3, ZDHHC20, ACTN4, CWF19L2, STAC, SPRTN, ZNF213, ABCG2, ABT1, HTT, URB1, DNAJA2, CD38, NOP14, VCPIP1, PHACTR2, G3BP2, NECAP1, H3-5, DDX21, SLC31A1, CDK17, SRGAP1, ZNF586, NCOR1, HEXIM1, GNAL, MTPAP, NUDT19, ECD, TMEM217, ZNF283, MFN2, GBF1, ZNF850, GBP7, DAGLA, TARS1, ECPAS, MSRA, RBM10, GEMIN5, CNOT2, HSP90AB1, TRPM7, PIWIL2, UTP3, PSD4, METTL16, FER, PAK6, PPP2R2B, PTPRS, RNFT2, LRRC8D, THRB, PIGM, MAG, RNF113B, CCNI, RNF11, ITSN1, CASP2, SYPL1, TET3, CD2AP, UBE4A, CCNC, ZNF484, ADCY9, DNTTIP2, NAA50, SCAMP2, EHD1, ERC1, ELF4, BLZF1, TSC2, NLRP10, PPP3CA, YIPF5, FADS2, ANXA8, MED26, ZNF155, PRR11, UBN1, AMMECR1L, ELL, GTF3C1, USP24, RGS4, PRRC1, ANKRD34B, TFB2M, HOXB2, USP6NL, GABPB2, APOOL, CCNYL1, PHYHIPL, PLCD3, ATP7A, KLHL42, KLF17, ERCC5, HUWE1, RPRD2, PCDHGA7, SCYL2, CLIP1, DUSP14, SENP1, ZNF845, PLS3, RIOK3, PHF3, RAD18, MATN4, LRP6, NCOA7, POLR1A, ZNF124, HSP90AA1, RIOK1, PHLDB2, NUDT9, FUS, EXOSC6, MAP2K3, AP5B1, XAF1, VPS37B, MIEF1, NOL6, COPS2, BMPR1B, RANBP2, DIS3, PTP4A1, ZBTB38, LCOR, NFKB1, ACSL5, PAK1IP1, ELOA, LRRC70, DUSP11, ZFAT, THOC1, POGK, KCTD20, PAICS, MTHFR, ANKRD17, MECOM, KLHL21, UTP14C, YTHDF1, EPHA2, MROH2B, TUFT1, JMJD4, ACBD3, N4BP2, RNF6, DHX15, CENPL, TIGAR, EPB41L3, OASL, CRYGC, IGF1R, DNM1L, FMR1, MSMP, SMTNL1, RILPL2, ADAMTSL5, AGL, ARHGAP12, ATP6V1A, ARCN1, TYW1, COIL, SPTY2D1, TRIM24, SLC44A1, EFCAB14, UTP15, BAK1, MYO5A, AQR, HIBCH, MAP4K4, OPTN, CYP4V2, CRCP, DLG5, SON, ZNF286A, RABIF, ZNF670, TSLIG3A, ZBED4, TULP4, TMEM87A, CMBL, ALKBH8, STK32B, AATF, MGA, CBX8, NME7, EPC1, CD101, CCDC59, BNC1, FBXO30, DIAPH3, RIPK1, CST6, EEA1, ZNF112, SNRNP35, TSR1, SPP1, FSTL5, MSL2, OR2W3, RNF38, MCC, UCHL3, PCDHGB4, MLXIP, PIK3AP1, TSPAN14, CTNNB1, KLHL15, ABL2, ZNF614, AACS, ASCC3, WIPF2, BCAR3, BAG4, MTRR, MAGEC1, MARCHF7, PIK3C2B, SAPCD2, ATOSA, CORO6, YTHDC2, CDKAL1, SAMD3, ANKRD50, ZNF304, RAPGEF6, SLC30A7, STAM2, NFIX, HSPH1, RHPN2, MYOF, NIP7, STRN, PTPRD, CDC42BPA, SESN1, RAB19, BCAR1, INTS15, URB2, PYROXD1, DNAJC16, LINS1, GALNT4, WARS2, NEGR1, ADGRF3, SH3RF1, RAPH1, OVGP1, PCNX3, BMI1, ACAT2, CAB39, CPNE3, FOXP1, COPG1, CLEC16A, SGMS2, UBE2G1, EIF5B, ARL4C, TAPBPL, ARHGAP21, KCNJ15, ARMC5, SUCO, TMF1, CNTN5, RBMXL1, PPP1CB, SAYSD1, ATMIN, SEZ6L, DLC1, FARS2, DCPH1, HROB, PEX13, RBM34, CNOT1, DNAAF5, MDGA1, SLC16A7, GTF3C2, TOP1, SMG7, RAB5IF, ZNF317, COPA, FRS2, MPDZ, RAB11FIP1, SBNO1, UTP23, SLC35F2, PPP1R15B, UTP14A, LETM1, JMJD1C, ZNF622, NIPAL2, FRMD8, REXO1, ZC3HAV1, DNMBP, DDIT4L, SLC38A9, PSMD12, RREB1, RNF168, MINDY4, IKZF5, NUP205, EEF1E1, G3BP1, GAS2L3, CEP20, TRIM35, TXNL4B, STK35, PPP2R1B, AK9, ZNF804A, ALG11, ABHD3, EFR3A, CD22, STK17A, PRR12, HOMER1, ZNF841, SMARCC2, CALHM3, MIDN, DHX38, GRWD1, KLF5, PAFAH1B2, LLPH, THADA, TMEM52B, ANAPC1, CASK, IQGAP1, NOC4L, GALNT6, DIRAS3, ZNF480, THOC3, MAGI1, TMEM33, GLS, ATG2A, KBTBD2, CAST, TOM1L2, SLC30A1, SF3A3, PHF14, RNF112, RRBP1, CCR7, TOPORS, TRMT10C, BMP2, MTREX, ZNF142, RASSF3, BORA, PLCXD3, MAPK9, DLAT, DSE, DIAPH1, FAM53C, GOLPH3, ZHX2, ZFHX3, UBE3A, VPS53, PRR14L, NACC1, SPRED1, FOXE1, SP4, CDC42EP1, DCUN1D3, GMEB2, PRKAG2, NPEPPS, LYSMD4, ANKFN1, ZC3H13, EP300, RPS11, STING1, AK4, SP1, INIP, SLK, HEATR1, GDE1, ELOVL5, UBA6, CARNMT1, RAMAC, TDG, AFF4, TUBA4A, WDR37, AMD1, INO80, DOCK7, SLTM, FOXO3, NRAS, RIMBP3C, SLC35C1, TRERF1, EIF3A, PPM1G, MBNL1, SRSF7, UPF2, PPRC1, DDX28, BCL10, LOXL4, SLC2A1, RANBP9, SLFN11, CBLL1, B3GNT5, POLR2A, BMS1, CEP350, DDX18, TNRC18, TLR6, CAND1, TIPARP, ARHGEF3, STK10, CASP7, FTO, RRP12, AR, PDS5A, RARS1, RPS6KA2, PDE12, ELF2, GDI2, UCHL5, CDK12, HS6ST1, PCDHB11, MMS22L, RIPOR1, ZNF800, FAM111A, ZNF777, POLR1G, SMARCA5, SCN8A, DIO1, PDLIM5, ZNF527, TFIP11, NRG2, MACF1, UBC, ZNF227, CHD4, NFATC3, USP38, TIAM1, SKIL, ADGRE2, IPPK, DENND6A, RSBN1L, ENC1, MUC3A, BPNT1, IK, USP34, SF3A1, RPF2, VSIG10, LRP12, AMTN, FBXL18, NDRG3, PELP1, CIC, RC3H1, CABLES1, KIAA0513, DIP2B, NAF1, BAZ2B, ZNF597, WWOX, CDC40, BROX, FOCAD, UTP25, FAM120A, QTMAN, ZNF765, GATA3, EIF1AD, TEX2, KPNA6, EMP2, DNAJC21, TRMT6, ZNF551, SKA2, UBIAD1, CSRNP1, AEBP2, RAB11FIP2, ATP10D, SMCR8, EPB41L4A, TRIM39, LPCAT3, TRAFD1, DDX6, AP1G1, RNF139, KRR1, TLR3, PALB2, TIMM8A, DNAJA1, HK2, GAPVD1, KBTBD8, ME1, ADAM10, NXPE2, SHOC2, NOB1, FAM107B, MFAP3L, CD109, CLTB, UBE4B, ZNF521, PHC1, SPOCK1, MIER1, ZNF784, RABL6, NEO1, PGM3, S100A1, ANKRD40, USP44, BCL9L, TASOR2, POLR2C, PRKAR2A, BAG6, MYBBP1A, ANKHD1, WDR36, TMEM204, BZW1, SGMS1, CYTH2, FHIP2A, ARK2N, RAB3B, NPTX1, GPR39, PHKB, MAK16, CHCHD2, ZNF562, CAPN15, ZNF417, SLIT2, SFXN1, CYTH1, HIVEP2, NOP2, PCGF5, ZNG1A, ITPRIP, SHROOM2, KDM3B, NT5C3A, RBAK, SURF6, ZDHHC23, ABCE1, TAF13, KIF5B, GMNN, TAF3, ZYG11B, FAM217B, HAUS3, HCAR3, RNF2, SAR1B, TFCP2, MAML2, PALM2AKAP2, GPR157, DPH2, FHOD3, AAK1, MSRB1, FDXACB1, MDC1, NYAP2, CDH11, FLNB, R3HDM1, MPHOSPH10, SND1, ARHGAP23, ABCA12, EPS15L1, CAD, ZNF106, AP3B1, PROSER3, KMT2E, SPAST
Column: 41598_2017_19010_MOESM6_ESM.xlsx-Coding-Unnamed_56
Caption: the DEGs for both p-values and q-values into protein coding genes (PCG) (Supplementary Tables **4A**)  Supplementary table 4A

Paper: PMC5792437 (part 27 of 66)
